Paper: PMC12278445
Source: Rummagene, which extracts columns of genes from supplementary tables. Genes are given as human symbols even where the study used another organism, and not in the table's order.

Column: supplementary_tables_1-12.xlsx-Suppl_Table_2-Supplementary_Table_2_A_list_of_112_genes_selected_for_a_target-gene_sequencing
Genes (112): FANCM ZBED6 ATR RAD51D BRCA2 RAD51C FANCF FBN2 UBA7 SIGLEC9 FAAP24 PMS2 DYNC2H1 POLE BCOR H4C2 ARID1A CAMTA1 KMT2B TFAP2C HOOK3 FAM135B RAD52 FANCC MTOR SLX4 MSH2 ANK3 WT1 BARD1 PLXNB2 MON2 SACS LAMA2 FANCB FANCI PTPN13 ATCAY CHEK1 ZC3H13 STT3A XIRP2 FANCD2 CHD4 ATM FBXW7 LRP1B TNC FANCL PPP2R1A TP53 MLH1 GCNA TONSL CTCF DGKA RAD51 TAS2R31 MRE11 EMSY PLXND1 KMT2C CFAP54 PALB2 BLTP1 CHEK2 ABRAXAS1 TAF1 PHEX BRD4 KRAS MSH6 FANCA CDYL SLC19A1 RAD54B FGFR2 TTC6 CTNNB1 ZFHX4 NBN POLR3B HEATR1 ZMYM4 RICTOR FANCE PTEN TAF2 GPR50 FRG1 BRIP1 RIPOR3 BRCA1 ZFHX3 PIK3CA RAD54L VNN1 RAD50 KIF26A CUX1 FAT3 ARID5B ABCC1 ARHGAP35 HNRNPCL1 RAD51B FAT1 CDC23 PIK3R1 FANCG DISP2 SPEG

Column: supplementary_tables_1-12.xlsx-Suppl_Table_5-Unnamed_10
Genes (36): KRAS CUX1 ARID1A PTEN DYNC2H1 ARHGAP35 MTOR FBXW7 DISP2 FBN2 LAMA2 TTC6 PLXNB2 MSH2 CTCF PIK3CA TNC FAT3 PPP2R1A TAF1 FGFR2 PTPN13 CHD4 FANCD2 ATM HEATR1 KMT2C TP53 FAM135B EMSY PLXND1 ZFHX4 TTN SACS BLTP1 PIK3R1

Column: supplementary_tables_1-12.xlsx-Suppl_Table_8-Unnamed_6
Genes (295): SLC1A4 CA14 RPN2 C16orf96 CXXC1 CHD2 C1QTNF2 MIPOL1 SETD1B ACTB FAM228B SOX11 SPEG IPO11 CCDC39 DMKN HECW2 TAF1 ARPIN ZNF831 ANKS1A MOGAT3 ARHGAP35 DTX2 PCDH15 FAM234B PRPF40B POLRMT H3C10 SCN3A KDM4B SEC23B BRAF GLIPR1L2 SLC26A11 ZC3H11D PRSS3 HTT NAA35 AZGP1 ZMAT5 TMEM151A BST1 PUDP IL6 GLDC TBP NLRP2 AMOT CRTAC1 ABLIM3 LOXHD1 DOCK8 CHN1 ALPK1 WDR45B COL5A1 RSPH9 MYOCD WDR45 SANBR CCKAR NDEL1 BOC ITGA7 FDXR DMBT1 SLITRK4 PCDH17 IRX1 STAMBP REELD1 DNAJC19 CCDC186 EBF4 CTCF PHF2 H2BC3 PLEKHG5 VPS13A UPP2 ZFR2 CLCN1 TMEM185B DMXL2 HRH1 TRIL SHCBP1L TAF4B SYNM SQSTM1 OPRPN ADGRB3 TESPA1 TANC2 CHRNB4 KMT2C MXRA5 ESPNL USP15 ZFP28 FHAD1 DLEC1 ARX SLC2A5 ADGRD1 ABCG4 FARS2 NTSR2 REV1 SYDE1 MAPT MID1 CDH17 MROH7 MTCL3 WNT16 BHLHA9 IRF1 NBPF19 FBXW7 TTC38 HECW1 BCL11B NEGR1 DZIP3 PGR CEP126 MIER2 SETD2 MYOM1 MCF2L MAGEH1 NT5DC1 SERINC1 KMT2D UBAP1 NLRP5 URB1 CYP4F11 CPT1A DNAH6 MUC17 ASH2L EPHA2 VPS33A SPON2 AKAP3 FRYL MYO9B THEMIS UBQLN2 OR14A2 SLC5A10 RFPL1 VAMP1 NRG2 SP1 TRPC5 CDC42 ARPP21 PIK3CA CUX1 NAV3 YIPF5 THBS2 WDR97 NLRP12 METTL17 SHROOM2 EPHA8 SPEM1 NETO1 EPS8L1 DBF4 TTC29 HGF SH3PXD2B ZNF208 SFMBT2 CELSR1 TRIML1 PSG7 C12orf60 FBN3 CC2D1A CEL UBE2U ZNF26 EEIG1 KRAS PKD1L1 PAPPA2 TACR1 SLFN13 MAGIX COL19A1 ACSL6 TAF3 ZMAT1 AOPEP OR5T3 CYP2A7 WDR64 MFN1 SPINT1 MIGA2 LHX1 ESPN COL4A3 EMC10 SORCS3 GRIN3B DAG1 MLXIPL TRPV5 PCDHB9 WNT7B ARID1A LCP2 MAGEB1 ZNF593 DNAJC13 PPRC1 INSRR RAB4A ASNS AIFM1 BAHD1 PSD3 SYCP3 BORA CPE ZNF283 DHX58 G3BP1 CUL9 CD180 TTLL8 LTBP3 TMEM198 PRKDC NPHS1 SDHA IGHMBP2 HNRNPK GORAB GAD2 ZNF443 PCDHAC2 SLC24A5 CMTM4 RTN1 TBX3 LRRK1 PROC MAP3K1 DAPK1 ZNF44 KIAA0319L KIAA1755 RNFT2 F8 LMTK3 ERCC6L2 LCP1 ADGRF1 KCNH2 RAF1 CDK11B RC3H2 RHNO1 PADI3 TNC EPHA10 PPP6C FGFR2 PTEN CASZ1 KIF15 C11orf16 MKI67 BMP4 ARHGAP23 CHRM4 ACSF3 GDPD2 CACNA1H MYH1 RTP1 MDN1 ATOSA PLEKHG6 LRWD1 GPR157
